Paper: PMC7203412
Source: Rummagene, which extracts columns of genes from supplementary tables. Genes are given as human symbols even where the study used another organism, and not in the table's order.

Column: fmicb-11-00774.nxml--Strains
Caption: S. mutans growth. Six of the strains formed an inhibitory area around S. mutans (**Table 1**)  Effect of Lactobacillus strains on the growth of Streptococcus mutansControlaChlorhexidine acetate (0.02%)K11K12K13K14K15K16K21K22K23K24K25K26K31K32K33K34K35
Genes (10): KRT14 KRT15 KRT16 KRT23 KRT24 KRT25 KRT26 KRT31 KRT32 KRT34
